Gene lists read by software from the paper's tables and supplementary files (Rummagene). Names were converted to human gene symbols, whatever the organism studied; row order is not kept.

Genes (6): CA2, CA1, PNMA1, PNMA2, TAAR9, TAAR1
Column: FSN3-12-7287.nxml-TABLE_2-Samples; FSN3-12-7287.nxml-TABLE_3-Samples; FSN3-12-7287.nxml-TABLE_4-Samples; FSN3-12-7287.nxml-TABLE_5-Samples; FSN3-12-7287.nxml-TABLE_8-Samples; and 1 more

Paper: PMC11521710
